Source: Rummagene, which extracts columns of genes from supplementary tables. Genes are given as human symbols even where the study used another organism, and not in the table's order.

Genes (17): MAPK1 PGD BIRC5 LAP3 CDK1 PRKAA1 EGFR TUBB GLS PRKCI FYN HDAC6 CDK4 PRKCH HDAC8 PARP1 BRAF
Column: cancers-13-03805.nxml--Mutational_Status
Caption: provided a different set of candidate genes, with no candidate shared between all cells (**Table 1**)  Candidate hit genes identified by screening for synthetic lethality with pevonedistat. Four CRC cell lines with diverse mutational status were independently screened for library selective shRNA drop-out upon treatment with pevonedistat. Candidate genes (+) are reported for each cell line in alphabetical orderWTCandidate GenesBIRC5EGFRLAP3BRAFGLSHDAC8MAPK1PRKAA1PRKCICDK1FYNCDK4HDAC6PARP1PGDPRKCHTUBB

Paper: PMC8345131
